Paper: PMC11979003
Source: Rummagene, which extracts columns of genes from supplementary tables. Genes are given as human symbols even where the study used another organism, and not in the table's order.

Column: 41408_2025_Article_1277.nxml-Table_1-Cellular_trait_potential_drug_target
Genes (16): CD28 CD80 IL3RA CD27 CD38 TNFRSF13C CD19 CD14 CX3CR1 IL7R CD274 ENTPD1 CCR2 FCGR1A CD34 CD86
